Paper: PMC9552684
Source: Rummagene, which extracts columns of genes from supplementary tables. Genes are given as human symbols even where the study used another organism, and not in the table's order.

Column: ECAM2022-1116923.nxml--Gene_target
Caption: The 6 targets were ESR1, IL6, TNF, ALB, EGF, and IL1B, as shown in **Table 4**  Key targets information of YDB in treating RODESR1IL6TNFALBEGFIL1B
Genes (6): IL1B, IL6, EGF, TNF, ESR1, ALB
